Paper: PMC12320240
Gene lists read by software from the paper's tables and supplementary files (Rummagene). Names were converted to human gene symbols, whatever the organism studied; row order is not kept.

Column: Data_Sheet_1.pdf-0-Gene_symbol
Genes (29): BTK, C8B, CD40LG, CTLA4, CTPS1, DCLRE1C, DIAPH1, DOCK8, FCN2, GATA2, ICOSLG, IKBKG, LY9, MAGT1, NFKB1, NFKB2, PRKDC, RAC2, RAG1, RELB, SASH3, STAT1, STING1, STK4, STXBP2, TCF3, WAS, XIAP, ZBTB24

Column: Data_Sheet_1.pdf-0-Gene_symbol_1
Genes (6): ICOSLG, IKBKG, PRKDC, STING1, STXBP2, TCF3
